Paper: PMC7131892 (part 82 of 222)
Gene lists read by software from the paper's tables and supplementary files (Rummagene). Names were converted to human gene symbols, whatever the organism studied; row order is not kept.

Column: NIHMS1554664-supplement-Sup_DataSet_4.xlsx-GO_ASD_FB-Unnamed_54
Genes (71): ABI2, ADRA1A, ARHGAP15, ARHGAP35, BABAM1, BDH1, BTBD9, CACNG6, CARD16, CASQ1, CECR2, CFHR1, CHRD, CLIC4, CRABP2, CREB1, CSTF1, CYP8B1, DDX6, DLX1, DOC2A, EIF5A, ENAM, ERCC2, FITM2, FOXA1, GCGR, HACD4, HCK, HES1, JPH2, KALRN, KCNC2, KIF23, NLRP3, NPM2, NRN1, NUP62, OSBPL10, OTUD4, PCDH15, PDCD6, PDGFRB, PFKFB4, PLEK2, POC1A, PRPF40B, PSEN1, PSMA7, PTGES3, RNASEL, RP1L1, RRN3, RYK, SIN3A, SIRT4, SLC12A3, SLC7A8, SOBP, SOX10, SOX4, TECPR1, TESK2, TFG, TNFAIP6, TRPV4, TTYH2, TUBB2B, UTS2R, ZC3H12D, ZNF174

Column: NIHMS1554664-supplement-Sup_DataSet_4.xlsx-GO_ASD_FB-Unnamed_55
Genes (69): AIM2, AMDHD2, ANKLE1, APBB1, ATP1A3, BEST3, BEST4, BTBD6, CEP55, CHD7, CHMP4B, CHRNB2, CPNE6, CSNK2A2, CYP4V2, CYP4Z1, DCAF7, DDX55, DEUP1, DIMT1, DLL3, DRD3, EFNB2, EIF2B5, ENPP1, FGL2, FIG4, GLI1, GPSM2, HRG, HTD2, IRGM, KCNB1, KIF4B, KIRREL1, MAGOHB, MAPK14, MATN2, MRPS33, NTSR1, OSM, P2RX4, PDE1B, PIKFYVE, PPP1R3G, PROC, PRPF6, PRUNE1, PSEN2, RACK1, RASGRF2, RGS11, ROCK2, SAMD4B, SLC22A17, SLC6A15, SPTBN1, TCF7, TFPT, TIRAP, TMEM17, TNNT1, TRPC1, TSC1, TUBGCP4, UBB, UNC13A, USP49, XBP1

Column: NIHMS1554664-supplement-Sup_DataSet_4.xlsx-GO_ASD_FB-Unnamed_56
Genes (67): ACTR2, AKAP9, ARRDC3, BCAN, BMP4, CCR6, CDK4, CEBPB, CEP76, CHD4, CHUK, CLCNKA, CRNKL1, CX3CR1, CYP2C19, CYP4A11, DBH, DDX49, DRC9, EDC3, FBXO17, GABRP, GMFG, HAX1, HOMER1, IFT74, JAG1, KCNK1, KIF20B, LAMB2, MAP1A, MEF2C, MGAM, MIB1, NDUFB2, OLFM1, OTUD1, PLK1, PPM1G, PREX1, PROC, PRP4K, RANBP6, RAP1A, RAP1GAP, RBFOX2, RBM22, RPS6KA2, SCARB1, SCN1A, SHANK1, SIPA1L3, SLC4A10, SRD5A1, SREBF2, STAR, SYCE2, TAL1, TIMELESS, TMEM216, TNFRSF21, TNNC1, TRIOBP, TWF1, USP42, VSNL1, ZC3H12A

Column: NIHMS1554664-supplement-Sup_DataSet_4.xlsx-GO_ASD_FB-Unnamed_57
Genes (65): ABCB11, ACLY, ANK2, ANKRD53, ARHGEF1, ATP4A, CAPZA1, CBLN1, CHRND, CLASP2, CNTROB, CPNE1, CRAT, CYP26C1, DAAM2, DHX35, DNAJC6, EGFR, EPHB2, ERLIN2, FGF12, FOXC2, FRMD6, GPR18, HAPLN2, HMGCL, IFT140, IK, ITGB3, KCNAB1, KCNC1, KCNJ1, LHX8, LRP2, MAP1LC3A, MAPK3, MAPKAPK3, MCM9, MEIOB, MEX3B, MFSD2A, NFKBID, NR4A2, OGFOD1, OTUD3, PCBD1, PCSK5, PPIG, PSMA2, PTK7, RBX1, RELA, SHANK2, SIX1, SLC12A5, SLC26A1, SLC7A4, SMOC2, SMPD2, SPTBN1, STX1A, TRIP13, TRPV1, TTC28, USP8

Column: NIHMS1554664-supplement-Sup_DataSet_4.xlsx-GO_ASD_FB-Unnamed_58
Genes (64): ACTR10, ANKRD1, ASAP1, ATF5, ATP13A1, ATP8A1, CELF4, CHI3L1, CLNS1A, CYP2F1, DAG1, DAZAP1, DHX9, DLL4, EP300, GLRA3, HFM1, HOMER2, HSPA6, HTRA2, IMPDH2, KCNA5, KLHL12, LGI4, LMX1A, LPO, MCM3, MRPS18A, NFIA, NOP14, NRP1, NTRK2, NUBP1, PALB2, PDE1A, PLA2G15, PLPPR5, PML, PMP2, POU3F3, PPP1R12B, PPWD1, PSD4, PYDC1, PYDC2, RAB8B, RASGEF1B, RPS6KA1, SCN2A, SEMA4F, SEPTIN3, SLC25A1, SNCA, SRF, STAR, TACR1, TCIM, TGFBR1, TOPORS, TPM1, USP38, VEGFA, WASL, ZFP36L1

Column: NIHMS1554664-supplement-Sup_DataSet_4.xlsx-GO_ASD_FB-Unnamed_59
Genes (61): ACTA1, AMPD3, AP1G1, ARL13B, ASCC3, ASTN2, ATP6V0A4, ATXN1, CA12, CCDC88A, CENPE, CEP290, CEP83, CLCA2, CNTNAP2, CRH, CRKL, CRYGB, CYP2A6, DNAJC10, DPP6, GABRA6, GABRB1, GRHL2, GSN, HIGD1A, ID2, IQGAP2, ITM2C, JPH2, LIN7B, LMX1A, LOXL1, MAPDA, MCF2L, NANOS3, NDUFB7, NIBAN1, NRGN, PDGFB, PKHD1, POSTN, PPP6C, PRKACA, PROX1, PSMC6, RAB14, RIGI, SEMA5A, SF3B1, SGO2, SLC16A8, SNRNP70, SPTBN1, SYDE1, SYT17, TP53, UCHL1, USP47, VEGFA, XRN2

Column: NIHMS1554664-supplement-Sup_DataSet_4.xlsx-GO_ASD_FB-Unnamed_60
Genes (60): AFF4, ALDOA, ANK2, APOB, APOE, APOL1, BCAS2, CACNG6, CD300A, COMMD1, DDX50, EGLN2, EOMES, FBLN1, FSD1, FZD5, FZD7, GABRB2, GATA3, GGPS1, GHRL, GSK3A, HAP1, HSF1, IFT54, IL6, ITPR1, KYAT1, LAMC1, LRRN4, MAN2A1, MFNG, MMD2, MTMR6, MYH9, MYO1D, NANOS2, NARF, NHERF1, NOTCH1, OSTF1, PLEK, POLR2I, PPP1R3C, PTTG1, RASA1, ROBO1, RP1L1, RPL6, SEC16B, SGK3, SLC12A1, SNW1, STRN, SUB1, THBS4, TIMM13, TNFAIP3, USP32, VPS37B

Column: NIHMS1554664-supplement-Sup_DataSet_4.xlsx-GO_ASD_FB-Unnamed_61
Genes (59): ACTL7B, ANGPTL3, ANO1, ANO8, AP1B1, ARG1, ARL1, CACNA1A, CACNA1C, CACTIN, CEP135, CMKLR1, DAB2IP, DGKQ, DNMT1, EMX2, EPHA4, FGF1, FOXP2, GLRA1, GNS, KALRN, KCNA2, LAPTM4B, LPXN, LRP8, MET, MOV10L1, MUC1, NCOA1, NF2, NKX6-2, PAH, PLCL2, PNRC2, PPP3CC, PRODH, PRPF3, PSMA6, PSMD3, RAB26, RAD50, RAD51C, RGS2, RPLP0, RYK, SLC25A17, SPARC, STX1A, SUMO1, TCTN1, THBS1, TTBK1, USP19, USP3, VRK1, WASHC5, WIPI2, XRCC5

Column: NIHMS1554664-supplement-Sup_DataSet_4.xlsx-GO_ASD_FB-Unnamed_62
Genes (61): ADD3, ANO7, BRMS1, BSN, CAB39, CACNG8, CAPZA1, CDK5RAP2, CETN1, CINP, CLDN5, COPA, CORO1C, CTH, DCLK2, DHRS4, DHX40, DST, EIF2AK4, EMILIN1, EP300, EPHB2, EPHX2, FGF1, FOXE3, GEMIN2, HEY2, HNRNPD, HNRNPU, HNRNPUL1, IFIH1, KCNMB4, LGI3, MARF1, NCF1, NCS1, NFKBIA, PDGFRB, PKD2, PROM2, PSMD11, PTBP2, RRN3, SCCPDH, SLC10A1, SLC25A1, SLC39A12, SLC46A1, SMAP2, SNX16, SPTBN4, SULT1B1, TENM4, TMEM231, TNR, TOP1, TP63, UBA52, UNCX, VCPIP1, WASL

Column: NIHMS1554664-supplement-Sup_DataSet_4.xlsx-GO_ASD_FB-Unnamed_63
Genes (58): ABHD17B, ACACB, ACTR3C, AGO1, AHCTF1, APOA1, APOA2, BNIP2, C1QL1, CCDC91, CHRNB2, CNTN2, CPEB1, CPLX1, DBNL, DCAF4, DDX59, DUSP15, EGLN2, EIF3F, FRAS1, GABRR1, GBX1, GCAT, GLDC, GSDMD, HIF1A, HOMER1, HRG, INA, KCNK1, KCNN3, KDM5A, KIF24, KIF5B, MITF, NFATC4, NGF, PARK7, PARP10, PDGFRB, PLK1, PRPF31, RAE1, RALB, RECQL5, RGS4, RPAP2, RPS3, SLCO4A1, SMAD6, SMURF2, TARBP2, TRPV4, TSC1, WDR35, WNT11, ZFYVE28

Column: NIHMS1554664-supplement-Sup_DataSet_4.xlsx-GO_ASD_FB-Unnamed_64
Genes (59): ABITRAM, ALOX15, ANK3, ANXA13, APOBEC3G, BIRC2, CACNB2, CHD7, CHMP4B, CHRND, CIBAR1, CPEB3, CXXC1, DDX5, DRD3, EIF4A3, FBN2, FBXO38, FGFR1, HELLS, HSD17B2, KCNQ3, LIMK1, MEI1, MGST2, NLGN1, NPHP3, NT5C3A, ONECUT2, OPRD1, OPTN, PGM5, PHOX2A, PIPOX, PKP4, PPT1, PSMB7, PTGS2, RBM25, RDH13, ROCK2, SCN1A, SHANK1, SLC12A9, SLC25A17, SLC32A1, SLC4A5, SLC8A2, SRPK1, STARD9, STRA6, SUGP1, TRAIP, TWF1, WASF1, WNT5A, YOD1, YY1, ZMYND8

Column: NIHMS1554664-supplement-Sup_DataSet_4.xlsx-GO_ASD_FB-Unnamed_65
Genes (59): ABCC3, ABCG1, ACTR2, ADD1, APOBEC3D, APP, ATF5, ATP8A1, B4GALT2, BBS5, BICD1, BMP7, BUD31, CAMSAP2, CEACAM5, COL2A1, DBN1, DNAJA1, DPYD, EDN1, FAF1, FBF1, FDPS, FGB, GDNF, GLRA3, GOLGA2, HES5, HSP90AB1, MLH1, MYBL2, NCMAP, NEURL1, NUP205, OBSCN, PFKFB2, PIK3CA, PLXNA1, PPP1R1B, PRDM8, PTEN, SACK1D, SCN2A, SDK1, SEC24B, SHANK2, SLC25A15, SLC26A7, SMNDC1, SPRY2, TACC1, TEK, TESK1, TIMM9, USP18, USP5, WHAMM, WNT5A, ZRANB3

Column: NIHMS1554664-supplement-Sup_DataSet_4.xlsx-GO_ASD_FB-Unnamed_66
Genes (59): ADH7, ANO4, ARFIP1, BAG4, BBS2, CACNA1A, CCN1, CENPX, CHP1, CHRNB4, CXCL12, CYP3A4, DDX54, DHX15, DLG4, DLL1, EN1, FOXB1, GABRA4, GABRA6, GNAS, GRM5, HES1, HNRNPU, IDH1, IL4R, KATNAL1, LRP1, LSM5, LUM, MEX3A, MORC3, NFATC2, NRG1, NT5C, PADI2, PDLIM3, PLA2G4C, POFUT1, PPP1R15A, PPP3CC, PRICKLE1, RAC1, RBP7, ROBO1, ROBO2, SIRT1, SLC38A7, SNX3, SYT12, TNNC1, TOPORS, TUBA3E, UQCC1, USP7, VDAC3, VLDLR, WBP4, WNT1

Column: NIHMS1554664-supplement-Sup_DataSet_4.xlsx-GO_ASD_FB-Unnamed_67
Genes (58): ACTR8, ACVR2B, ACVRL1, AMER2, ARTN, BARHL2, CACNG8, CCDC93, CCND2, CIRBP, DCLK2, DDX25, DDX39A, DLGAP5, DYRK1A, ELAVL2, FBLN5, GABRA2, GABRB2, GSDME, HAP1, HNRNPA2B1, HYLS1, ID4, KDM2B, KIF3B, LSM14A, MAPT, MITD1, MMD2, MT3, MTG2, MYL3, NAPEPLD, NLGN1, OPA1, P2RX3, PDE1B, PDE3A, PREX1, PRPF6, RGS12, RNF180, SLC1A3, SLC45A3, SLC7A6, SMC3, SNAP25, SORBS2, SOX9, SPAG6, SPTBN1, SRP14, STARD4, SULT1A1, UBE2I, USP7, ZEB1

Column: NIHMS1554664-supplement-Sup_DataSet_4.xlsx-GO_ASD_FB-Unnamed_68
Genes (57): ABCA1, ABCC1, ADA, ADAP1, ALKBH4, BEST4, BMPR2, CCK, CCP110, CEACAM1, CHD6, CHRD, COMMD6, CTNND2, CYLC2, DAB2IP, DDX6, DHRS3, DNM1L, E2F1, EPHB2, F3, FBXO45, FKBP6, FOXP1, GABRR1, GABRR2, HAPLN3, HDAC11, HOXB8, KIAA0753, MED1, MIB1, MOS, MYOCD, MYOZ3, NCK1, NDUFAF4, NDUFAF5, NPPA, OTP, OXR1, PFKL, POLR2D, PTPRB, SETX, SF3A1, SLC26A2, SMU1, SPOCK1, SPTBN4, TMEM115, TRIM37, USP4, VIL1, WIPF1, ZFYVE1

Column: NIHMS1554664-supplement-Sup_DataSet_4.xlsx-GO_ASD_FB-Unnamed_69
Genes (57): AKAP9, ALOX15, ANXA4, ARRB1, ASAP3, ATP5F1B, CAPZA1, CDS2, CEP44, CFL2, CLCN7, CLDN17, CRABP1, CYP2B6, DCTN1, DDX27, DHX40, DLL3, EPB41, ERCC2, EXT1, GATA2, GBX1, GFER, GFI1, GHSR, GRIK4, HMGN1, HOXA9, INSR, KCNJ11, KLC1, KRAS, LOXL3, MFGE8, MUS81, MYH2, NDRG4, NKX6-1, NOTCH1, OPRM1, PFN1, PGF, PLEKHA8, PSMA5, PTEN, PTPN12, RBMS3, SCN1A, SDC3, SLC35H1, SNRPB, SNRPD3, THY1, WDR48, ZFYVE19, ZNF516

Column: NIHMS1554664-supplement-Sup_DataSet_4.xlsx-GO_ASD_FB-Unnamed_70
Genes (56): ARHGAP28, ARHGEF2, ATXN7, AXIN1, BAIAP2L2, C1QBP, CCNE1, CHMP4C, CLIC6, COL6A1, DDX31, DROSHA, DSCAM, EIF2B5, F10, FBP2, FOXH1, FXN, GDF6, GLRA3, GTF2H3, HNRNPR, ID4, IGFBP5, IHO1, ILF2, INO80D, JPH2, KLF5, LMOD3, MEIS2, MPST, MRPS31, MYO5C, PDE1B, PELI1, PES1, PLA2G6, PLB1, PLCB1, PLEKHA1, PSEN1, PTK2B, RANGRF, RDX, SCN3B, SCN8A, SHH, SLC7A5, SNX20, SOAT2, SPTBN4, SULT1C4, TBX15, TENM3, TSSK2

Column: NIHMS1554664-supplement-Sup_DataSet_4.xlsx-GO_ASD_FB-Unnamed_71
Genes (56): ADAMTS9, ADGRB3, ALDH1A2, ANO10, C1orf35, CACNA1C, CCR2, CDK5, CEP43, COL6A2, DBH, DDX5, DDX55, EIF3L, EPAS1, FBXO45, FOXF1, FSD1, G6PC1, GABRA6, GBF1, GDPD5, GEM, GMIP, KIF13B, KRT84, LMOD1, LRP2, MCM8, OXCT2, PAFAH1B3, PLEKHA2, PRKCD, PRKCE, PROZ, PRSS56, PSMD14, PTEN, RALY, RHO, SCN5A, SEPTIN5, SLAIN2, SLC25A15, SLC2A1, SLC6A2, SPTBN1, SYNPO2L, TDRD12, TGFB2, TMOD2, TSHR, UBE2I, USP6, YTHDF1, ZNF675

Column: NIHMS1554664-supplement-Sup_DataSet_4.xlsx-GO_ASD_FB-Unnamed_72
Genes (56): ABI2, AGT, ALDH1A1, ANO4, AQP9, ARPC1B, ARPC5, BSND, CAVIN4, CDC123, CDK6, CFL2, CHORDC1, CHRNB2, CHUK, CXCR4, DHODH, DNM2, DYNLT1, E2F8, EFTUD2, ENTR1, ERRFI1, FBN3, FILIP1, GABRB2, HAND2, HBA1, HELB, IFIH1, LAMP1, LEMD3, LEP, LSM8, MBP, MC3R, MOB4, MSH2, NEURL4, PFN1, POU3F2, PRKCD, PTEN, PTPRE, RFC5, RGS1, RNF34, RPGRIP1L, SLC13A1, SNU13, STARD5, SYNPO, TRPS1, TSC1, UNC13A, VPS13C

Column: NIHMS1554664-supplement-Sup_DataSet_4.xlsx-GO_ASD_FB-Unnamed_73
Genes (55): ABL1, APOH, ARFIP1, ARPC2, ASCC3, CAMSAP1, CENPS, COMMD1, CYP2C19, DDX17, EYA1, FGD4, FRG1, GABRG1, GATA2, GFI1, GFI1B, GJC2, GLRA1, GPX1, GSN, GUF1, HPGD, HSD11B1, HSPG2, ID4, INO80B, INPP5K, KCNJ1, KIF1C, KRT19, LAMB2, LATS1, MYL12B, NCKAP1L, NME4, NRG3, OCA2, OPRL1, OTOGL, PCLO, PHF12, PRKCSH, PTN, SLC27A5, SMARCA2, SMARCA4, SOS1, STARD6, TBR1, TEP1, TLR9, TNFRSF10A, TRPV4, ZFYVE19

Column: NIHMS1554664-supplement-Sup_DataSet_4.xlsx-GO_ASD_FB-Unnamed_74
Genes (54): ABCC5, AFP, ALAD, APOF, ASS1, BCR, BOLL, CCNE1, CFL1, CITED2, CLIC4, CNTD1, CRABP1, DAG1, DHX15, EDN3, EXOC4, FOXA2, FZD10, GABRB1, GABRR1, GRIN3B, HELZ2, KCNE4, LMX1A, LSM7, MEGF8, MLST8, MYH8, NF2, NLRP1, NRXN1, PBX3, PCSK5, PDXP, PHLDA3, PLK1, PPFIA1, PROX1, PTPRA, PYDC2, RB1, RPL3, SLC1A6, SLCO1A2, SPTA1, SYNPO, TIMM44, TINAGL1, TLR2, TRIM32, UCP1, USP34, WASL

Column: NIHMS1554664-supplement-Sup_DataSet_4.xlsx-GO_ASD_FB-Unnamed_75
Genes (53): AMER3, ANXA10, ARFIP2, C8G, CECR2, CEND1, CNP, COMMD3, CREB1, CXCL6, DCPS, DLGAP3, DMAC2, DNAH1, DPT, EIF3D, ENC1, EOMES, EPB42, FADD, FBL, FKBP8, GABRB3, GINS2, GPR65, GRID2, GRIK4, HBB, HEY1, HORMAD2, IMPACT, LLGL1, LMOD2, LPIN3, LSM4, LZTS2, MPLKIP, MYH10, NCOA1, PARK7, PGR, RARA, RGS17, SDC2, SECISBP2, SLC1A5, SLURP1, SNCG, STRA6, SYNPO2, TEK, WASF1, ZP3

Column: NIHMS1554664-supplement-Sup_DataSet_4.xlsx-GO_ASD_FB-Unnamed_76
Genes (53): ABCB6, ACTR10, ADAP2, ADCY3, ADORA2A, ALDOA, ARG1, BNIP3, BUD31, CDC20, CDH13, CEBPB, CHD1L, COL8A1, CORO1B, CYP2A6, DLG2, DNAH11, FBXO2, FBXO45, FGF8, GDNF, GPR18, GRIA4, IMPA1, INPP5K, JUP, LARP1, MAPK1, MAPT, MRPL4, MTCL1, MYH11, PAX5, PCNA, PLS1, PLXNB1, PRMT5, PRPF19, PSME1, RAPGEF2, RNF212, SDR16C5, SENP6, SHH, SLC25A24, SLC5A5, SNRPA1, SNX18, SYT15, TTYH1, TUBA1A, TUT7

Column: NIHMS1554664-supplement-Sup_DataSet_4.xlsx-GO_ASD_FB-Unnamed_77
Genes (52): ABCB1, ACTR2, APOA5, APOB, BAIAP2, BEST1, BOK, CACNA1C, CAMK1, CATSPER3, CCN2, CCT8, CFL1, CHRNA5, CLIC4, DCTN5, DES, DHX30, DNAJC6, EFNB2, GAD1, GPC5, HES5, HP, IER3IP1, KIF21B, KRAS, KSR1, LGALS3, LPIN1, MCMDC2, MUC4, NANOS1, NUP98, OBSL1, OSBP2, PDGFRB, PLCB1, PMPCB, ROCK2, RTCB, SAMD15, SLC1A1, SMC3, SYT3, TAF6, TBC1D2, TUBA1C, USP16, USP35, WASHC5, WNT2

Column: NIHMS1554664-supplement-Sup_DataSet_4.xlsx-GO_ASD_FB-Unnamed_78
Genes (52): ACP2, AMIGO3, ANXA1, ANXA2, APOA4, AQP6, ATAD1, BFSP2, C10orf71, C14orf39, CA7, CHCHD3, CHRNB1, CHRNB4, CTNNBL1, DAG1, DSPP, EEF1A1, GPC6, HES5, HOXA3, HOXD9, HRG, IGHMBP2, KCNJ1, KIF17, LPAR1, LYN, MAST2, MIP, MYBPC3, NAPG, NCK1, NCOA5, NKX3-1, PDGFB, PRPF40B, PTCH1, SCN3A, SEPTIN4, SHCBP1, SHOX2, SLC25A11, SNW1, SOX11, SPTBN2, SYDE2, TGFB3, TLE4, TNFAIP3, TNFSF14, TP53

Column: NIHMS1554664-supplement-Sup_DataSet_4.xlsx-GO_ASD_FB-Unnamed_79
Genes (51): ADAP2, ALDH1A3, ALK, APOC3, ARF3, ARHGDIA, ATP6V0B, BAIAP2, BCL11A, CCR7, CDA, CEP70, CETP, CYP27C1, DOC2B, DSC2, EIF4A3, FBH1, GRID2, GRM5, HOXD10, IST1, KCNJ10, KCNMA1, KDM4C, KRT19, LARP4, LFNG, LRRTM4, MAGOHB, MEPE, MRPL32, MYO1G, MYOZ1, NKX2-8, NLGN1, NME8, NRP1, NT5E, RBPJ, RDH10, RECQL5, RUVBL1, SEPTIN1, SLC6A4, SRRM1, SRSF5, SZT2, TAB1, UCHL3, VIL1

Column: NIHMS1554664-supplement-Sup_DataSet_4.xlsx-GO_ASD_FB-Unnamed_80
Genes (51): ABCC3, ABI3BP, APOD, APP, BAIAP2L2, BAX, BDNF, CDK5RAP2, CHD7, CLN6, COA1, COL3A1, CRIPT, CSTB, DGAT1, DHX34, EDN2, EIF5, ENY2, EXOC7, FHOD3, GRB2, GRIA4, GSX2, HOXA5, IGSF22, KCNS2, KIF14, KRT15, LDB1, LHX3, MAPT, MEIOC, MYH9, MYO9B, NTPCR, P2RX7, PITPNM1, PLXNA4, PRPF38B, PTAFR, RINT1, ROBO1, RPL26, SATB1, SETDB1, SPTBN1, SRSF1, SRSF9, TBX4, UNC119

Column: NIHMS1554664-supplement-Sup_DataSet_4.xlsx-GO_ASD_FB-Unnamed_81
Genes (50): ACAN, ADAMTS2, ADH7, ANXA2, APOE, AVIL, C1QBP, CACNA2D3, CAPZA3, CATSPER3, CHRNA2, CLIC4, CNTN2, COPS5, CRH, CSNK1E, CTDSPL2, CYP27C1, DDX59, DHX9, DICER1, DYNC1LI2, EIF5A2, EP300, GPR3, HK3, HLX, HOXA6, KCNE1, KDR, KRT9, LPAR3, LUZP1, MICU1, MYO7A, PLCD1, PTEN, RAC2, RANBP1, RBM17, RBM24, RHOB, RUVBL2, SLC16A6, SLC23A2, SLITRK1, SRSF6, SYT10, TACR1, ZBTB16

Column: NIHMS1554664-supplement-Sup_DataSet_4.xlsx-GO_ASD_FB-Unnamed_82
Genes (50): AKR1C1, ALKBH1, ANXA6, ATP10B, BCL2L13, BMP4, BRIP1, C1QL1, CCDC88A, CCND1, CDC42EP4, CLIC3, COG2, DDX5, DUSP5, ENC1, EVX1, FXYD3, GABRA4, GIPC1, GMCL1, IL10, ITPKA, KCNB1, KHDRBS2, KLHDC8B, KRT20, MATN1, MYO5C, NRXN1, NTRK2, OLIG1, PLXNA4, PPIF, PRPF38A, PRPF6, PSMC2, RAC2, RALB, RASAL1, ROBO1, SCN3A, SESTD1, SLC8A1, SNCG, TDRKH, UCN, USP45, VILL, ZNF703

Column: NIHMS1554664-supplement-Sup_DataSet_4.xlsx-GO_ASD_FB-Unnamed_83
Genes (49): ADCY3, ADGRB1, ADH4, AGL, AURKA, CCNA2, CHD7, CHRNB2, CLCN3, COBL, COL6A3, CYP26C1, DAB1, DDX60, DRD2, FPGS, FRMD5, GCC2, HCLS1, HDAC2, ID4, IDO1, ITPK1, KCNJ16, LBP, MDK, MLX, MTG2, NEB, PITPNM2, PLEK, PPA2, PPP1CC, PRKCD, PRP4K, PRR12, PTPA, RAB35, RAC1, RAD51B, SLC25A11, SLC26A5, SOX9, STAMBP, SYNCRIP, TBC1D10A, TECPR1, TMOD2, XPOT

Column: NIHMS1554664-supplement-Sup_DataSet_4.xlsx-GO_ASD_FB-Unnamed_84
Genes (47): AGRN, ANO10, ARPC5, BAAT, CAPZA1, CDCA3, COG3, CRNKL1, DNA2, FLRT2, FOXC2, GATA4, GLI3, HIP1, ID1, IGFBP7, IK, ITGA2, ITGB1, KATNA1, KCNMA1, KIRREL1, MAPT, MRPL27, NF1, NMUR1, OSBPL8, PALLD, PHF12, PLCB1, PLK2, PPP3CA, PPT1, PSMF1, RFX2, SCN5A, SH3BP1, SIX4, SLC2A9, SPTBN2, SRSF1, SWAP70, TLN2, TULP1, TWF2, VPS4B, VWC2L

Column: NIHMS1554664-supplement-Sup_DataSet_4.xlsx-GO_ASD_FB-Unnamed_85
Genes (47): AKR1C3, ARB2A, ARHGEF2, ARPC1B, BECN1, C5AR2, CELF4, CLDN17, CNTNAP2, CTSS, CTSV, DEPDC5, DHX38, DRD3, EDN2, FBLN2, FBXW8, FRMD3, HES5, HIF1A, HSF1, IDE, IPO4, KCNH5, KCNT2, KIF13A, LHX2, MAPT, NFKB1, NOG, P2RY6, PCLO, PDE4B, PPP1R1B, PTPRQ, RAB35, RASA1, RNF112, RPUSD4, SLC26A4, SLC75A1, SLCO2B1, SVIL, TRA2B, UCP1, WNT5A, XRN2

Column: NIHMS1554664-supplement-Sup_DataSet_4.xlsx-GO_ASD_FB-Unnamed_86
Genes (47): ABCC11, ADH7, AHNAK2, ANO5, APOA1, COL1A2, DLG4, DQX1, DUSP6, FGFRL1, GLRB, GRPEL1, HSCB, IQGAP1, JPH3, KCNJ9, KCNS2, KDM2B, KIF23, KRT2, LEP, LPAR1, LRRC4, LSM1, LSP1, MAPT, METTL3, MNDA, MTHFD1, NCOR2, NEDD9, PDGFRA, PFN3, PNPT1, PPIL1, PPWD1, PSD2, RAD51D, RBFA, RDX, RHOT1, SLC26A3, SNX17, TBX1, TGFBR1, TOPORS, WFS1

Column: NIHMS1554664-supplement-Sup_DataSet_4.xlsx-GO_ASD_FB-Unnamed_87
Genes (46): ABCC6, BAIAP2, BCO2, BLM, CAMSAP2, CCNB1IP1, CHRNA10, DDX46, DOK3, ENG, FBN1, GMFB, GOLGA3, HNRNPD, INO80, KCNB1, KCNF1, KLF2, LARP6, MAGI2, MAPKBP1, MTCH2, MTMR6, MTOR, NRGN, P2RX4, PARVB, PDGFB, PMS2, PPARGC1A, PRNP, PSMD13, PSMD6, RGS16, RIOK3, RNF8, ROBO2, SEZ6L2, SLC1A2, SNAP25, SPTBN1, SPTBN5, TNNI2, TUBB8B, USP4, UVRAG

Column: NIHMS1554664-supplement-Sup_DataSet_4.xlsx-GO_ASD_FB-Unnamed_88
Genes (47): ABITRAM, ACTR2, ADH5, ARID2, BDNF, CAP1, CCDC88A, CCND1, CCND3, CENPW, CHD8, CHL1, CHRNB2, CTNND1, DDX54, EIF3J, FBXL22, FOXP2, FOXRED1, G6PC3, GABRB1, GNA12, GRIN1, GYG1, KCNN3, LHX3, MFAP4, MINDY2, MYO1C, NCBP2, OLIG2, P2RX2, PDX1, PITPNM3, PRR7, RAB1A, RAC1, SHPRH, SLC24A2, SLC26A3, SLC26A9, SLC6A12, SLX4, SPTBN2, TAB1, TRUB2, ZCRB1

Column: NIHMS1554664-supplement-Sup_DataSet_4.xlsx-GO_ASD_FB-Unnamed_89
Genes (47): ABI2, AKR1B10, ALDH1A2, ANO6, APEH, ATP5F1E, BMPR1A, CHAMP1, CHMP3, COL4A3, CYP1A1, DCLK1, DES, DLD, DOK2, EEF2, EIF3E, GINS1, GINS4, GRIK3, IL6, IMPA2, KCNJ10, KIF11, LYN, MTOR, MYO5A, NF1, PTPMT1, PUM1, RARA, RIT1, RYR2, SCAF8, SF3B1, SGSM3, SHANK1, SLC17A6, SLC38A1, SLITRK1, SNRPF, SORCS3, USP6, VDR, VEGFA, VPS4B, XRCC2

Column: NIHMS1554664-supplement-Sup_DataSet_4.xlsx-GO_ASD_FB-Unnamed_90
Genes (46): ADH4, AGTPBP1, ALKBH5, ARC, BMPR2, CCDC40, CDKN2A, CENPE, CTSB, DCTN1, DDX27, DHX37, EPHB2, ERI1, FGF8, FOXA1, GABRG3, GAK, GPR65, ITPKB, KCNK5, LLGL1, MBD5, MUC3A, NCF4, NCOA7, NDUFS8, NEDD8, NPTN, NT5C3B, PASK, PHB2, POLR2G, RAD54B, RNF113B, SHANK2, SLC7A8, SLCO1B3, SLITRK1, SMTNL1, SRSF7, STK4, TBR1, TEK, THBS4, TUBB6

Column: NIHMS1554664-supplement-Sup_DataSet_4.xlsx-GO_ASD_FB-Unnamed_91
Genes (45): ACTR10, ADRM1, AKR1C4, ANGPT2, ARHGAP32, ARPC4, ATP8A1, BMP7, CCN3, CLCNKB, COL24A1, COQ5, DDX4, DHX38, FBXL15, FOXJ1, GABRR2, GATA2, GPSM2, KCNT2, KCNV1, KIF4B, MAPK14, MYH15, MYZAP, NKX2-1, NR3C1, NRXN1, NTRK3, OPA1, PIH1D1, PLEKHB2, PTPRF, RANGAP1, RPL32, SCAMP2, SHC3, SLC22A17, SLC6A1, SRSF4, SYCP1, TTC23L, TUBAL3, UPF3A, VCP

Column: NIHMS1554664-supplement-Sup_DataSet_4.xlsx-GO_ASD_FB-Unnamed_92
Genes (44): ABCA4, AHSA1, ARHGDIA, ARHGEF15, ARPC1A, ATP5F1B, BCAS2, CACNB2, CCL21, COL8A2, CSNK1A1, DAZL, DPYSL2, EFNA1, EGFR, EIF6, EYA4, GABRA5, IQGAP2, KCNF1, KIT, LAMA5, LRP1, MYBPH, NUP62, OR5T1, P2RX4, PLEK, POFUT1, PRUNE1, PSMC3, PTH, SERINC1, SF3A2, SGSM2, SMARCA5, SOX2, SUFU, SYCE1L, SYNM, TMOD1, TRAF3, TXNL4B, WRNIP1

Column: NIHMS1554664-supplement-Sup_DataSet_4.xlsx-GO_ASD_FB-Unnamed_93
Genes (44): ABAT, ABCC10, ACP1, ARHGEF19, ASS1, CAMK2G, CHD1, CLCNKA, DCTN1, DGKI, DKK1, EEF2, EPHA7, GABRB1, GABRB3, GABRP, GNAI2, GPC2, IST1, LAMB2, MDFI, MIB1, MRPL51, MYG1, MYH11, NOTCH1, PDXP, PLA2G4A, POP4, PRPF3, PSME3, PTAFR, RASGRP3, RIN3, SCYL1, SLC26A8, STIL, TUBA8, TUBB2B, TWF2, TXNL4A, TYRO3, WEE2, ZNF350

Column: NIHMS1554664-supplement-Sup_DataSet_4.xlsx-GO_ASD_FB-Unnamed_94
Genes (43): ABL2, ACTG1, ADD3, APOC2, ARID5B, BRAF, COX6A1, DNAH8, EFEMP2, FAIM2, FARP1, FMN1, GABRD, KIF2C, KRT1, LRRC24, MICAL3, MOV10, MSH2, MYO18B, NEK4, NOVA1, OR56A4, PHOSPHO2, PREX1, PTBP2, RARA, RBBP8, RNF212B, RPE65, RPS16, RPS9, SCN3B, SF3B4, SLC16A10, SLC7A4, SS18L1, STXBP5, TBP, TCL1A, THBS1, TRIM21, WNT3

Column: NIHMS1554664-supplement-Sup_DataSet_4.xlsx-GO_ASD_FB-Unnamed_95
Genes (41): ABCC4, ADAM10, ARHGAP5, ARPC4-TTLL3, BTBD9, CCNA1, CHMP1B, CLCN1, COL6A5, CREM, CTDSPL, ENKUR, F3, FBL, FGF9, FTH1, HAX1, HOXB6, HTR3A, KCNV1, KIF25, KRT6B, MYBPC3, NCOA2, PAIP1, PLEKHG4B, POU3F2, PRDX6, RDH14, RIDA, SEMA4F, SLC22A2, SLC25A1, SNRPG, SPTBN1, SUB1, SYCE3, SYNJ1, TDRD9, UPF2, VPS54

Column: NIHMS1554664-supplement-Sup_DataSet_4.xlsx-GO_ASD_FB-Unnamed_96
Genes (41): APOA1, AXIN1, BTBD18, BTG2, CACNA1C, CATSPER2, CDC50A, CEND1, CHI3L1, CHRND, CLDN4, CPSF3, CYP19A1, DDB2, DQX1, EPHA5, FHOD3, GOLGA4, KAT2A, KIF25, KRT5, MAGEL2, MICU2, MRPL18, OBSCN, PAFAH1B2, PARD3B, PBX1, PLA2G3, PLK3, PODN, PSME2, PTPRG, QDPR, RPS19, SRPK1, SUPV3L1, TFDP2, UGT1A9, XRCC3, ZFHX3

Column: NIHMS1554664-supplement-Sup_DataSet_4.xlsx-GO_ASD_FB-Unnamed_97
Genes (39): AMBN, ANK2, APC, ARHGAP32, CACNB2, CAMK4, CLIC5, CWC15, DDX31, EIF4A2, ELMO1, FGF2, HHEX, KALRN, KAT2B, KRAS, KRT16, MAPT, MRPL2, NKX3-2, NOP53, NPC1, PCDH8, PGM2, PHF13, PLPP5, RBM25, SCNN1G, SGIP1, SIRT1, SLC16A8, SLC26A6, SLITRK6, STK4, TERB1, TRMT10C, TSC2, UGT1A1, VIL1

Column: NIHMS1554664-supplement-Sup_DataSet_4.xlsx-GO_ASD_FB-Unnamed_98
Genes (40): AKAP9, ANXA1, ARFGAP1, ARHGEF2, ARRB2, BEST1, BRSK1, CATSPERG, CEBPG, CHRNA7, COL18A1, COX7A2, CWC27, DBX1, DDX19B, FBXL2, FOXF1, FXYD1, GABRB3, GUSB, HYAL1, IQGAP2, KRT14, MAP3K7, MYCN, NTRK3, PLPPR1, PPARA, PRPF31, PTTG2, RAC1, RASA2, SEMA4D, SGK1, SLC4A9, SMNDC1, TSPO, UGT1A8, XRCC3, YIPF5

Column: NIHMS1554664-supplement-Sup_DataSet_4.xlsx-GO_ASD_FB-Unnamed_99
Genes (37): ACTL7A, ANGPT4, APOL1, ARFGAP2, AVIL, BAIAP2L2, CACNA1A, CDH13, CHRNB2, DDX49, DGKI, DNAAF1, DOCK7, EMILIN3, FOXP1, GABBR2, GGT1, GLB1, HELB, HS1BP3, INPP5E, KCNV2, NNT, NRGN, OSTN, OTOG, RASA1, RECQL4, RPGRIP1L, RPS6KB2, SCN3B, SLC27A6, SPRY2, SRP19, USP15, WBP4, ZBTB16

Column: NIHMS1554664-supplement-Sup_DataSet_4.xlsx-GO_ASD_FB-Unnamed_100
Genes (38): AGRN, ALKAL1, ARRB1, CAMK2G, CCDC102A, CDC20, COL4A1, EIF4A1, EPHA1, FOLR1, GTPBP10, HNRNPU, HTR3A, HYOU1, KDM3A, KHDRBS1, LRG1, MDM2, MRAS, MRPS30, NKX2-8, OBSCN, PAX5, PLA2G3, RGCC, SCN11A, SHANK1, SLC12A7, SLC25A17, SLC35A4, SMARCA4, SOD1, TJP1, TMOD2, UGT1A7, WDR35, WNT3A, XCL1

Column: NIHMS1554664-supplement-Sup_DataSet_4.xlsx-GO_ASD_FB-Unnamed_101
Genes (37): ABCC5, ADAM10, APP, ATP6V1F, CANT1, CATSPER2, CD28, DDX19B, DHX9, EIF3B, FZD3, HAPLN4, HDAC2, HES5, HFM1, HNRNPA2B1, KCNG4, MAPKAP1, MIA2, MMP15, MRPS27, MYF6, NKX2-1, NODAL, NSL1, PATZ1, PDE1C, PTPRJ, S100A7, SHANK2, SLC10A1, STRN, TAOK2, TTBK2, TUBB4B, USP37, WASF2

Column: NIHMS1554664-supplement-Sup_DataSet_4.xlsx-GO_ASD_FB-Unnamed_102
Genes (37): ACTR2, AK4, ARHGAP35, ARPC1B, CACNA1C, CLCN2, COL14A1, CYB5B, DENND1A, DHX57, DUSP15, EIF4H, ELAVL4, EPAS1, EYA1, HS6ST1, INO80, KIF14, LPAR1, MAFG, MYF5, NPM1, PGAM1, PHKG2, PICK1, PLTP, SCNN1B, SCNN1G, SEC24D, SLC6A3, SLIT2, SMU1, SPTAN1, TIMMDC1, U2AF1, USP44, VILL

Column: NIHMS1554664-supplement-Sup_DataSet_4.xlsx-GO_ASD_FB-Unnamed_103
Genes (37): ADAR, ARAP3, ARC, ATP1B2, ATP2B2, AXIN1, CACNB3, CAMSAP1, CNTRL, CXCL14, DDX39A, DMBX1, DMC1, EN1, FRZB, GLI1, HSPA6, KALRN, KCNAB1, MEIS1, NBAS, NBN, NGRN, OPTC, PPP4C, PRELID3B, RAC1, RAD54L2, SETX, SLC25A36, SLC4A3, SUMO1, TANK, TUBA3C, TWF1, USP8, YAP1

Column: NIHMS1554664-supplement-Sup_DataSet_4.xlsx-GO_ASD_FB-Unnamed_104
Genes (37): CD2AP, CEP85, CIB2, COA3, DLL1, EXOSC3, HRH3, INPP1, JUP, KCNK9, KIF1C, MRPL3, MYO1E, NFE2L2, NPRL3, NTF4, PLA2G7, PLEKHH2, PPP3CA, PRELP, RALGDS, RFX4, SBF1, SCN1A, SLC25A12, SNRNP27, SNX19, STAM, STK3, STRA6, TGFA, TRAPPC8, TTYH1, U2AF1L4, UCN, VPS4B, WRN

Column: NIHMS1554664-supplement-Sup_DataSet_4.xlsx-GO_ASD_FB-Unnamed_105
Genes (35): ARHGAP9, ATP8B3, BEST1, BMP5, CDK5, CLDN1, CLSTN3, DDX21, EIF3A, EIF3C, EPB41, ERCC2, ESRRB, GPD2, LATS1, MFAP5, MIA3, MYO7A, NOTCH1, OPA1, PARK7, PSMD2, PTPN14, RBP4, SCN9A, SHC1, SLC1A4, SLC4A10, SLCO4A1, SRSF2, SYMPK, TSC2, TTLL1, USP20, WHAMM

Column: NIHMS1554664-supplement-Sup_DataSet_4.xlsx-GO_ASD_FB-Unnamed_106
Genes (36): ATP6V1E1, BAG4, CLIC4, COL5A2, FOXO6, G6PC2, GPI, HDAC1, IHH, IL33, KCMF1, KCNJ4, LEF1, LORICRIN, MAGOH, MDFI, MPPE1, MPV17, NAV2, NPM3, NTSR1, NUP43, PCNT, PCYOX1, PDPK1, PLA2G6, PPFIA1, PREX1, PYCARD, RAG1, RDX, SNCA, SNRPB, TIRAP, VANGL2, YY1

Column: NIHMS1554664-supplement-Sup_DataSet_4.xlsx-GO_ASD_FB-Unnamed_107
Genes (36): ARFIP2, ARHGEF2, BMPR2, CACNG8, CCNB1IP1, CHRNA5, COL15A1, CWC22, DDX19A, FBXO8, GLRA1, GOT2, GPHRA, GRHL3, GTPBP4, HNRNPR, IMPDH2, ITGA2, KCNV2, KIF5A, KRT6A, MAP1A, NDUFS7, PCYT1A, PRR16, PTPRK, SEC24B, SLC17A9, SPTBN5, SRF, STAMBPL1, STX4, TEX14, TGFB1, TOP2A, VEGFC

Column: NIHMS1554664-supplement-Sup_DataSet_4.xlsx-GO_ASD_FB-Unnamed_108
Genes (36): ACTR2, ARF4, ARPC4, AVP, BARD1, CALML5, CHD1L, CHD3, CHRNB1, CITED2, COL6A6, CRH, CTSH, DISP3, F2RL2, LSM6, MAPK8IP3, MEGF8, MRPL19, NCK1, NUP88, PKP4, PRKAA1, PSD4, PTPRO, PTPRR, RALY, REC8, RPS27L, SCN11A, SLC2A1, SPATA17, TBX18, TENT4B, WHAMM, ZNHIT6

Column: NIHMS1554664-supplement-Sup_DataSet_4.xlsx-GO_ASD_FB-Unnamed_109
Genes (36): ABCA1, ARF6, ASCL1, C1QBP, CACNA1B, CHD7, COL28A1, DHX30, DR1, EFHD1, ELL, GRM5, HAND1, INPP5K, KCNG4, KCNMB3, MAPKAPK2, MCF2L, MYOM3, NCKIPSD, NDRG3, OXT, PDS5A, POU4F2, PSMD13, RBM42, SLC19A2, SLU7, SNCA, STEAP2, STK3, TUBB3, UBASH3B, USP8, WASF2, YTHDF3

Column: NIHMS1554664-supplement-Sup_DataSet_4.xlsx-GO_ASD_FB-Unnamed_110
Genes (35): ABL2, ADAM17, ANK2, ARID1A, CAMKV, CHD2, COQ10B, CSNK1E, DNAJC8, DRD2, E2F7, ETV2, F10, FBP1, FGF7, FIGNL1, FTSJ3, GPSM2, GSAP, HNRNPK, IRX4, KATNBL1, KCNG3, MUC5AC, PABPC1L, PEF1, PPP4R1, PRG2, RGS14, SCNN1B, SLC32A1, SLC35A3, STC1, TBC1D17, WDR20

Column: NIHMS1554664-supplement-Sup_DataSet_4.xlsx-GO_ASD_FB-Unnamed_111
Genes (34): ADCY1, ARHGAP35, ATP13A3, CENPF, CGN, CYP1A2, DRD5, FEZF2, FGF1, FKBP8, GIPC1, GLRA3, HMGB1, KCNAB1, KCND3, METTL16, PCDH15, PRPF18, PTPRN2, RASAL3, ROBO1, ROCK2, RXRA, SLC16A7, SLC25A12, SLC25A15, TAF10, TCFL5, TDRD12, TENM3, TGFA, USP3, UTP6, VIL1

Column: NIHMS1554664-supplement-Sup_DataSet_4.xlsx-GO_ASD_FB-Unnamed_112
Genes (34): API5, ARRB2, CCNH, CDC25B, CKS2, COX7A2L, DDX23, FHOD3, FOS, GABRA6, HAX1, HIP1, KCNK7, KIF15, KLHL1, LSM8, LUC7L3, MESP1, MYOCD, PHKG1, PIWIL2, PLXNA4, PPIA, PPM1J, RASA4B, SCN9A, SHANK1, SLC17A5, SLC38A7, SMAD5, SYDE1, WNT2, WNT3A, ZNF541

Column: NIHMS1554664-supplement-Sup_DataSet_4.xlsx-GO_ASD_FB-Unnamed_113
Genes (34): ACTA1, ADGRL3, ALOX15, ANXA1, AVIL, BAIAP2L2, C12orf76, CAVIN4, CCDC40, CDX1, CLIC4, CREB1, CXCL13, E2F1, GABRB2, HOXA1, INSR, LRRTM3, MRPL37, MYOD1, NCOA3, NOS3, PDCD5, PXYLP1, RPL34, RUVBL1, SLC25A2, SLC7A6, SMAD3, SNRPD1, TMED3, TP53, TWF2, XRCC6

Column: NIHMS1554664-supplement-Sup_DataSet_4.xlsx-GO_ASD_FB-Unnamed_114
Genes (33): ABCB10, ABCC1, ABCC11, ANKRD27, APOE, ARL6, CATSPER1, CDC42BPA, CHD9, CHRNA5, COG1, DNAJB6, EPS8, FOXK2, GAR1, GEM, LSM7, MTOR, NEUROD2, PARK7, PCSK9, PLEKHG5, PPEF2, PSMD12, SF1, STAMBP, TENM2, TIAM1, TRIM32, VANGL2, VILL, WDPCP, WFDC2

Column: NIHMS1554664-supplement-Sup_DataSet_4.xlsx-GO_ASD_FB-Unnamed_115
Genes (33): ABCA12, AP1G1, ATP5PB, CDC40, CEBPB, CELF4, CFL1, CLCC1, CLCN7, DDX10, DHX9, DRD3, EREG, ESPNL, FGF18, FOXB1, FRG1, GABRR1, HOXA3, KCNA2, LMOD3, LSM4, NLGN1, NPHP3, NR4A3, PPP2R2B, RAC1, RACK1, RRAD, SERPINA1, SMAD4, TGFB1, TULP4

Column: NIHMS1554664-supplement-Sup_DataSet_4.xlsx-GO_ASD_FB-Unnamed_116
Genes (32): ASTN1, ATG7, BRIP1, CAMK2G, CARD8, CDK5RAP2, CHRNB1, DCTN5, DDX60L, EGFR, EIF6, ESRRB, EYA3, FNDC3A, IL1B, KCNJ10, KHDRBS3, LFNG, LMOD1, MYH15, MYO1A, NET1, PLA2G4A, PRPF19, PSMB6, SLC36A1, SLC7A5, SNRNP48, SNX9, SP3, SYNPO, WNT5A

Column: NIHMS1554664-supplement-Sup_DataSet_4.xlsx-GO_ASD_FB-Unnamed_117
Genes (33): ABRA, AQP9, BECN1, CDC25C, CLASP2, CNTNAP2, CTSV, DDX6, EIF5AL1, ERCC6L2, GOLGA2, GRM1, HES1, HOXA5, HTR3C, IL6R, KATNAL1, KCNMB3, MRPS15, PIK3R2, PNP, PSMA5, RELA, RGS10, RSPO2, SLC12A4, SNCA, SNRPA1, SNTB2, TAF12, UNC13A, USP39, YME1L1

Column: NIHMS1554664-supplement-Sup_DataSet_4.xlsx-GO_ASD_FB-Unnamed_118
Genes (33): ATP8B4, CHMP2A, CXCL5, DDX28, GRIK4, HNRNPA3, HOXA6, HRAS, IFT57, IQGAP2, KCNG3, KCNIP1, MAP6, MIF, MPV17L2, NFIB, NFYB, NPAS4, OCA2, PIN1, PRKCD, PRMT7, PTGES3, RAB3A, RDX, SDHB, SLC12A5, SYNJ1, TOR1B, TRAPPC9, UCP2, USP21, ZIC1

Column: NIHMS1554664-supplement-Sup_DataSet_4.xlsx-GO_ASD_FB-Unnamed_119
Genes (32): ABCC10, ACVR2B, ARFIP1, ATP6V1G1, CGB2, CNOT2, COBL, CRY2, CTNNBL1, DENND2A, DLG2, GABRG3, GAP43, HIP1R, INO80, KCND3, KCTD13, LSM3, MINDY1, NDUFB3, NOTCH1, NR4A2, OCA2, PLEKHO2, PLPP3, PPBP, RAB26, RIN1, RUVBL2, SIPA1L3, SPTBN5, TYMS

Column: NIHMS1554664-supplement-Sup_DataSet_4.xlsx-GO_ASD_FB-Unnamed_120
Genes (32): ACP6, ACTR2, ALDOA, ARFIP2, ARPP21, CA2, CACNA1C, COG7, CPSF6, DDX41, DNAJC2, EPB41L5, FEZF2, FOSL1, GRB2, HIKESHI, JUN, KCNJ14, KIF13A, KNSTRN, LHB, LRIF1, NDUFA8, NME2, PF4, PLOD3, PPIH, RPS27A, SLC35B3, SRRM1, TSC1, VWC2L

Column: NIHMS1554664-supplement-Sup_DataSet_4.xlsx-GO_ASD_FB-Unnamed_121
Genes (31): ACVR1, ADAP1, ANAPC13, ASXL2, CDC42EP4, CGB3, CNTNAP2, COQ6, CXCL1, DDX23, DLG5, EP400, FLT3, GRID1, GRIN1, HBB, IQCB1, JAM3, KCNN4, KIF11, KRR1, LGI4, MTSS2, MYO7A, PTCH1, RARRES2, RBM17, SGPP2, SLC10A2, TAOK2, TRAPPC11

Column: NIHMS1554664-supplement-Sup_DataSet_4.xlsx-GO_ASD_FB-Unnamed_122
Genes (31): ABCC4, ALPP, AMH, ANKH, CATSPERD, CAV1, CCNA2, DDX51, DEAF1, E2F8, EIF4E, FGD6, GRID2, GRIN2A, HOXA7, IQCF1, KIF23, LHX2, MYPN, NOP2, OTX1, PRPF38A, RYK, SART1, SLC1A6, SLC25A2, SMAD3, SULF2, SYT4, TWF1, VAMP5
